Source: Rummagene, which extracts columns of genes from supplementary tables. Genes are given as human symbols even where the study used another organism, and not in the table's order.

Genes (9): TP53 KMT2A TET2 U2AF1 IDH2 ETV6 CSF3R MPL CUX1
Column: aqw222.nxml--Gene
Caption: reach statistical significance, which could be due to inadequate sample numbers in this study **Table 5**  Genes With Different Mutation Rates in PMF, PV, and ET but Not Statistically Significant (P > .05)TET2MPLU2AF1CUX1IDH2KMT2ATP53ETV6CSF3R

Paper: PMC5402718
